Source: Rummagene, which extracts columns of genes from supplementary tables. Genes are given as human symbols even where the study used another organism, and not in the table's order.

Genes (12): BTLA, CD27, CD274, CD28, CD80, CTLA4, IDO1, LAG3, PDCD1LG2, TNFRSF14, TNFRSF18, TNFRSF9
Column: jpm-11-00651.nxml--Variable
Caption: thirteen had a metastatic disease. The values of sICs at baseline is reported in **Table 2**  sICs baseline valuesBTLACD137CD27CD28CD80CTLA4GITRHVEMIDOLAG3PD-L1PD-L2PD-1Tim3

Paper: PMC8304359
